Paper: PMC10666360
Source: Rummagene, which extracts columns of genes from supplementary tables. Genes are given as human symbols even where the study used another organism, and not in the table's order.

Column: 12986_2023_770_MOESM3_ESM.docx-1-Target
Caption: the 2−ΔΔCT method. The results were expressed as mean ± SE. See Additional file **3**  Additional file 3: Supplemental Table 1-8
Genes (117): PIM1, TCF7, TOP2A, DIO1, AKR1B1, CAMK2B, CCND2, PTPRS, APEX1, AVPR2, CDKN1A, TERT, CYP1B1, HSD17B1, AKT1, MMP3, HSP90AA1, IL4, CD40LG, NQO1, SYK, PPARG, MMP2, CASP9, ADORA1, CA4, ABCB1, CD36, GLO1, IGF1R, NEK6, CYP19A1, PIK3R1, EIF6, CA1, ABCG2, AKR1C3, SRC, MMP9, PTGS2, CDC25C, TYR, ABCC1, ALOX12, CASP8, MET, MAOA, JUN, FLT3, AHR, PTK2, ALK, AR, CDK4, IL1B, ADORA2A, TTR, GPR35, PTGS1, AKR1C1, NOS2, CREB1, PKN1, PARP1, PLK1, RELA, CDK6, SLC22A12, PIK3CG, TOP1, ACHE, CXCR1, F2, AKR1A1, AKR1B10, CASP3, CA9, TNKS, MPO, CSNK2A1, MCL1, MMP13, MMP12, CXCL8, MMP7, MAPT, CTNNB1, AURKB, NOX4, KDR, INSR, ESR2, IL6, CDK1, TP53, EGFR, ARG1, GSK3B, DAPK1, ALOX5, ESRRA, DRD4, NUAK1, CD38, PLA2G1B, APP, TNKS2, BAX, SLC2A4, CCND1, CA2, CDK2, TNF, AXL, XDH, BACE1, NEK2

Column: 12986_2023_770_MOESM3_ESM.docx-2-Target
Caption: the 2−ΔΔCT method. The results were expressed as mean ± SE. See Additional file **3**  Additional file 3: Supplemental Table 1-8
Genes (91): AR, CDK6, APEX1, AHR, IL1B, AKR1B1, PTK2, NOS2, PARP1, CREB1, GSK3B, TP53, CCND2, CTNNB1, TNKS, TTR, CDK2, CXCL8, MMP2, PIK3CG, TOP2A, KDR, AKT1, MET, MMP3, XDH, MAPT, AXL, CDKN1A, IGF1R, NQO1, PTGS2, MMP9, PIK3R1, TOP1, AKR1C3, CDK1, CASP9, BACE1, ADORA1, ALK, CCND1, PIM1, CASP8, MMP12, ADORA2A, CA2, PPARG, CA9, TCF7, MCL1, NUAK1, CSNK2A1, APP, CD36, DAPK1, CA4, ESRRA, PTGS1, SRC, FLT3, NOX4, AURKB, CASP3, HSD17B1, BAX, IL6, TNKS2, IL4, MMP7, TERT, PKN1, RELA, AKR1C1, JUN, HSP90AA1, CDC25C, ACHE, INSR, NEK2, ESR2, AKR1B10, PLK1, EGFR, MPO, TNF, CD40LG, CDK4, CXCR1, CA1, SYK

Column: 12986_2023_770_MOESM3_ESM.docx-3-Target
Caption: the 2−ΔΔCT method. The results were expressed as mean ± SE. See Additional file **3**  Additional file 3: Supplemental Table 1-8
Genes (85): TNKS2, RELA, CXCR1, MMP2, PTK2, ADORA2A, TOP1, CD36, SYK, ADORA1, ACHE, TNF, APP, EIF6, CREB1, CASP9, IGF1R, DAPK1, CCND1, EGFR, TERT, KDR, MAPT, AXL, PKN1, NEK2, CA9, ABCG2, MMP3, AKT1, ALOX5, GSK3B, CDK4, PIK3R1, TP53, CASP8, AKR1C3, AHR, PTGS2, PPARG, ESR2, CA2, AR, MET, NANOS2, AKR1C1, TNKS, CDC25C, PLK1, APEX1, CTNNB1, BACE1, BAX, AURKB, FLT3, PTPRS, TOP2A, TCF7, HSD17B1, F2, PIK3CG, ARG1, DRD4, PARP1, CAMK2B, ALK, TTR, CSNK2A1, ABCB1, INSR, MCL1, CCND2, CDK1, SRC, CDK6, JUN, MPO, MMP9, HSP90AA1, CDK2, NUAK1, NQO1, CDKN1A, PIM1, CASP3
